Gene lists read by software from the paper's tables and supplementary files (Rummagene). Names were converted to human gene symbols, whatever the organism studied; row order is not kept.

Genes (25): DSG3 WFDC12 PYDC1 MMP8 CD63 IL36G GPR15LG CEACAM19 RBKS KLK7 ALDH3A1 MMP10 KLK8 LY6D SLURP1 VIT MASP1 ASAH2 FOLR3 KLK14 GIMAP7 CCL26 CDHR1 LGALS3 PSAPL1
Column: 41467_2026_76151_MOESM5_ESM.xlsx-SD3-Supplementary_Data_3_Nearby_common_MAF_0_01_variant_conditional_analysis_using_standard_additive_encoding

Genes (21): KLK14 FCN3 CCL26 NUMA1 MMP10 RNF123 ALDH3A1 RBKS FYCO1 BTNL9 FLG TM6SF2 GIMAP8 LRP2 DBH ASAH2 SIGLEC1 KCNK6 VIT ACO1 MMP8
Column: 41467_2026_76151_MOESM5_ESM.xlsx-SD3-Unnamed_3; 41467_2026_76151_MOESM5_ESM.xlsx-SD3-Unnamed_4

Genes (6): RBKS RNF123 TM6SF2 MMP10 GIMAP8 BTNL9
Column: 41467_2026_76151_MOESM6_ESM.xlsx-SD4-Unnamed_3; 41467_2026_76151_MOESM6_ESM.xlsx-SD4-Unnamed_4

Genes (10): CCL26 MMP10 APOBEC1 VIT SIGLEC1 MMP8 FCN3 ASAH2 RBKS GIMAP8
Column: 41467_2026_76151_MOESM7_ESM.xlsx-SD5-Unnamed_1; 41467_2026_76151_MOESM7_ESM.xlsx-SD5-Unnamed_2

Genes (15): TMPRSS15 VIT RBKS MASP1 CCL26 MMP10 GIMAP8 GIMAP7 SIGLEC1 ASAH2 MMP12 MMP1 LGALS3 MMP8 CD63
Column: 41467_2026_76151_MOESM7_ESM.xlsx-SD5-Unnamed_3

Genes (14): ASAH2 MMP8 IPO7 SIGLEC1 FCN3 FLG ENTPD2 MMP10 VIT GIMAP8 KLK14 RBKS CCL26 APOBEC1
Column: 41467_2026_76151_MOESM8_ESM.xlsx-SD6-Unnamed_1; 41467_2026_76151_MOESM8_ESM.xlsx-SD6-Unnamed_2

Genes (31): IL36G TMPRSS15 CCL26 MMP10 KLK7 MMP1 GFAP GPR15LG ASS1 GIMAP8 MMP8 ENTPD2 LGALS3 LY6D WFDC12 CEACAM19 VIT KLK14 MMP12 MASP1 KLK8 CDHR1 PSAPL1 DSG3 GIMAP7 PYDC1 CD63 RBKS SLURP1 SIGLEC1 ASAH2
Column: 41467_2026_76151_MOESM8_ESM.xlsx-SD6-Unnamed_3

Genes (157): PACC1 ABTB1 FIBIN GCKR BTNL9 PCK2 SIX6 HMCN1 RPN1 PFKL DIP2A FAM111A ABCC2 KIF13B GPR151 ALDH1L1 SEPTIN10 ACAD10 B4GALNT3 GMPR2 MYO9B NEURL2 POFUT3 FERMT3 ADAMTS1 LIPG ZFAT ATG4C IQGAP2 MYO5B PKLR PYGM LTBP1 ARHGEF28 IFRD2 RIN3 SNX1 DBH ADCY6 TMC3 BORA ENPEP IL33 ABCG5 PFAS CXCL6 UBXN6 SRRM2 ACOT13 ANKRD35 TRIM40 NPNT DOCK8 ZNF229 NKX2-3 HSPG2 LY75 KCNK6 G6PC2 SEC14L4 SNX17 OR6K2 CHAC2 CEACAM1 EDEM3 RIN2 TM6SF2 TNFRSF10C TRAFD1 RBL1 NINL SLC34A1 SLC25A45 CD33 DGKD TJP3 PLD1 STAB2 SSRP1 FBRSL1 LY75-CD302 ACO1 EHBP1L1 COL4A3 MINDY1 RGS11 PRKRA MLXIPL GPX2 BTN3A3 HAL MITF ABCA3 RNF123 DRD5 MSR1 ANGPTL6 NR1H4 NFIC TDRD12 SLCO1B3-SLCO1B7 PDE11A TLN2 HSPA6 ZNF563 ZNF417 SLC5A3 RAPGEF3 SLC12A7 PPP1R37 PLEKHA4 DENND2C SMIM1 KIF1B BLVRB OBSCN SLC25A30 SLC12A1 PDE3B BIN2 DKK1 ZNF440 TRIM46 MYH7B SLCO1B3 SLC22A11 LDLR SLC34A3 SLC13A1 ABHD15 TMEM236 HGFAC ANK1 LTBP4 ALAS1 NPHP3 STK16 LRP2 ABCA7 GMPR SIGLEC1 SLC17A4 RIOK3 MTMR2 FYCO1 GPLD1 AXL STARD3 SERPINA1 AMPD1 STAB1 TMEM102 FLG ADH1C OR6F1 ATR SH2B3
Column: 41467_2026_76151_MOESM12_ESM.xlsx-SD10-Unnamed_1; 41467_2026_76151_MOESM12_ESM.xlsx-SD10-Unnamed_2

Genes (128): ALAS1 RIOK3 SLC5A3 ATR ENPEP ADH1C MAP3K15 PPP1R37 GMPR TRIM46 BORA PLEKHA4 ABHD15 ZNF440 ZNF563 PCK2 SIGLEC1 STK16 BIN2 SIX6 IL33 TLN2 LRP2 CHAC2 LDLR MYO9B CXCL6 SEPTIN10 OBSCN SLC34A1 SEC14L4 SERPINA1 MYH7B MYO5B FBRSL1 SMIM1 RNF123 DRD5 ABCG5 PDE3B BLVRB STAB1 ABCA7 HSPA6 GPLD1 TMEM102 AXL SLCO1B3 ZNF417 FLG ANK1 ADAMTS1 TMEM236 MITF SLC13A1 RGS11 TM6SF2 ACO1 GCKR SLC17A4 PLD1 MTMR2 STAB2 KIF1B KCNK6 ABCA3 MSR1 PDE11A TRIM40 PKLR GMPR2 RPN1 COL4A6 HMCN1 NKX2-3 IFRD2 UBXN6 ALDH1L1 LY75 ZFAT DGKD SSRP1 DKK1 MINDY1 NEURL2 HAL SNX1 AMPD1 LIPG SLC25A45 TRAFD1 OR6F1 OR6K2 ANKRD35 G6PC2 PRKRA ARHGEF28 DOCK8 BTNL9 SNX17 IQGAP2 GPX2 LY75-CD302 PYGM SLC12A1 RIN2 STARD3 LTBP4 SLC22A11 MLXIPL DBH RIN3 DENND2C FERMT3 FIBIN PFAS HGFAC COL4A3 NR1H4 FYCO1 ACOT13 GPR151 SLCO1B3-SLCO1B7 ABCC2 CD33 ACAD10 ZNF229 SLC34A3
Column: 41467_2026_76151_MOESM13_ESM.xlsx-SD11-Supplementary_Data_11_Joint_2-degree-of-freedom_and_Cauchy-combined_P-values_for_significant_gene-trait_associations

Paper: PMC13620152
